Paper: PMC13355933
Gene lists read by software from the paper's tables and supplementary files (Rummagene). Names were converted to human gene symbols, whatever the organism studied; row order is not kept.

Column: ADVS-9999-e76517-s001.xlsx-Primer_sequence-Unnamed_1; ADVS-13-e76517-s002.xlsx-Primer_sequence-Unnamed_1
Genes (9): FEN1 GAPDH IFNB1 MSH2 MSH6 PARP1 RAD51 ROS1 TET1
